Gene lists read by software from the paper's tables and supplementary files (Rummagene). Names were converted to human gene symbols, whatever the organism studied; row order is not kept.

Genes (8): AR, ACAN, ATXN7, ATXN1, ATXN2, ATXN3, ATN1, ATXN8
Column: supp_gr.276768.122_Supplemental_Material.pdf-1-Unnamed_0
Caption: Supplemental Material

Genes (6): TWNK, ATXN3, ATXN1, ATXN7, AR, ATN1
Column: supp_gr.276768.122_Supplemental_Material.pdf-1-Unnamed_1
Caption: Supplemental Material

Genes (15): CNBP, HTT, CEL, CSTB, HIC1, DMPK, CACNA1A, C9orf72, CACNA1C, AVPR1A, FXN, FMR1, IL1RN, GP1BA, DRD4
Column: supp_gr.276768.122_Supplemental_Material.pdf-2-AVPR1A
Caption: Supplemental Material

Genes (12): MAOA, PER3, TBP, NACA, JPH3, SLC6A4, PPP2R2B, MMP9, TCHH, SLC6A3, MUC21, MUC1
Column: supp_gr.276768.122_Supplemental_Material.pdf-3-INS
Caption: Supplemental Material

Genes (10): ATXN2, ATXN3, NACA, GP1BA, ACAN, HIC1, AVPR1A, JPH3, ATXN8, SLC6A4
Column: supp_gr.276768.122_Supplemental_Material.pdf-6-ATN1
Caption: Supplemental Material

Genes (13): IL1RN, ATXN7, CSTB, MMP9, HTT, PPP2R2B, ATXN1, TBP, MUC21, SLC6A3, CNBP, C9orf72, DMPK
Column: supp_gr.276768.122_Supplemental_Material.pdf-7-CACNA1A
Caption: Supplemental Material

Paper: PMC10234305
